Source: Rummagene, which extracts columns of genes from supplementary tables. Genes are given as human symbols even where the study used another organism, and not in the table's order.

Genes (19): ALDOB, APOF, CCND2, CELA2A, COA1, ENO2, FBLN5, GLCE, HTR2C, IL24, MAGEA2B, MAK, NID2, NLGN1, PALLD, SLC5A12, SYNPO2L, TCF4, WIF1
Column: Suppl_TableS2.docx-0-GENE1

Genes (21): ACSL4, ALOX5, CDO1, CHAC1, EGFR, ELAVL1, EPAS1, HIF1A, HMOX1, IDH1, KEAP1, LPCAT3, MAPK14, MAPK8, MAPK9, PGD, PHKG2, RPL8, TNFAIP3, TP53, WIPI1
Column: Suppl_TableS2.docx-0-GENE2

Genes (9): BASP1, CD14, CPE, CXCL8, IFI27, IGFBP4, LTBP1, LUM, TIMP1
Column: Suppl_TableS3.docx-0-GENE1

Genes (10): ALOX12, AURKA, CAPG, CXCL2, HMOX1, HSD17B11, HSPB1, NCF2, RRM2, SLC2A6
Column: Suppl_TableS3.docx-0-GENE2

Paper: PMC10979683
